Paper: PMC5517040 (part 12 of 40)
Gene lists read by software from the paper's tables and supplementary files (Rummagene). Names were converted to human gene symbols, whatever the organism studied; row order is not kept.

Column: pcbi.1005633.s010.xlsx-Table_S8-Unnamed_289
Caption: stage IIIB LUAD in TCGA (Table 1), with 10 sDNBs identified by our method (**S8 Table**)  The genes of sDNB of every sample in stage IIIB for LUAD.(XLSX)  Click here for additional data file
Genes (9): GBA2, CSNK1E, TMPRSS13, EZH2, RBP3, HAVCR1, XRCC2, ALPG, IL36G

Column: pcbi.1005633.s010.xlsx-Table_S8-Unnamed_290
Caption: stage IIIB LUAD in TCGA (Table 1), with 10 sDNBs identified by our method (**S8 Table**)  The genes of sDNB of every sample in stage IIIB for LUAD.(XLSX)  Click here for additional data file
Genes (10): WDR12, CIT, KYNU, ADAM12, ATAT1, LRFN4, THAP8, CCNI2, CSNK2A1, DSCC1

Column: pcbi.1005633.s010.xlsx-Table_S8-Unnamed_291
Caption: stage IIIB LUAD in TCGA (Table 1), with 10 sDNBs identified by our method (**S8 Table**)  The genes of sDNB of every sample in stage IIIB for LUAD.(XLSX)  Click here for additional data file
Genes (9): WDR3, GPRIN1, COX7B2, RHCE, TAF2, TPD52, BRDT, FBXO24, HJURP

Column: pcbi.1005633.s010.xlsx-Table_S8-Unnamed_292
Caption: stage IIIB LUAD in TCGA (Table 1), with 10 sDNBs identified by our method (**S8 Table**)  The genes of sDNB of every sample in stage IIIB for LUAD.(XLSX)  Click here for additional data file
Genes (7): LDHA, COXFA4L3, FBXL6, RBM34, C1orf226, SLC2A1, OR10H5

Column: pcbi.1005633.s010.xlsx-Table_S8-Unnamed_293
Caption: stage IIIB LUAD in TCGA (Table 1), with 10 sDNBs identified by our method (**S8 Table**)  The genes of sDNB of every sample in stage IIIB for LUAD.(XLSX)  Click here for additional data file
Genes (9): PCDH11Y, DOCK1, PITPNC1, AFP, CEACAM1, PDXDC1, FRRS1, SALL3, LGR4

Column: pcbi.1005633.s010.xlsx-Table_S8-Unnamed_294
Caption: stage IIIB LUAD in TCGA (Table 1), with 10 sDNBs identified by our method (**S8 Table**)  The genes of sDNB of every sample in stage IIIB for LUAD.(XLSX)  Click here for additional data file
Genes (9): HOXD3, ZIC2, KIF11, FAM186A, SRPK1, ACY1, CATSPERB, CNGB1, SFXN1

Column: pcbi.1005633.s010.xlsx-Table_S8-Unnamed_295
Caption: stage IIIB LUAD in TCGA (Table 1), with 10 sDNBs identified by our method (**S8 Table**)  The genes of sDNB of every sample in stage IIIB for LUAD.(XLSX)  Click here for additional data file
Genes (7): B3GNT3, PYGB, RCOR2, PHF21B, SACK1A, EYS, CUX1

Column: pcbi.1005633.s010.xlsx-Table_S8-Unnamed_296
Caption: stage IIIB LUAD in TCGA (Table 1), with 10 sDNBs identified by our method (**S8 Table**)  The genes of sDNB of every sample in stage IIIB for LUAD.(XLSX)  Click here for additional data file
Genes (7): CCDC169, PPP2R1B, RSPRY1, DLX4, CMAS, ST3GAL1, RIOX2

Column: pcbi.1005633.s010.xlsx-Table_S8-Unnamed_297
Caption: stage IIIB LUAD in TCGA (Table 1), with 10 sDNBs identified by our method (**S8 Table**)  The genes of sDNB of every sample in stage IIIB for LUAD.(XLSX)  Click here for additional data file
Genes (8): MBOAT2, ANP32E, B4GALNT4, TRERF1, GDF5, GNGT1, XRCC2, PTCD2

Column: pcbi.1005633.s010.xlsx-Table_S8-Unnamed_298
Caption: stage IIIB LUAD in TCGA (Table 1), with 10 sDNBs identified by our method (**S8 Table**)  The genes of sDNB of every sample in stage IIIB for LUAD.(XLSX)  Click here for additional data file
Genes (10): EFNA5, S100P, NANOS1, SRM, CDC7, RHBG, SULT4A1, NOTO, YBX3, SNRPA1

Column: pcbi.1005633.s010.xlsx-Table_S8-Unnamed_299
Caption: stage IIIB LUAD in TCGA (Table 1), with 10 sDNBs identified by our method (**S8 Table**)  The genes of sDNB of every sample in stage IIIB for LUAD.(XLSX)  Click here for additional data file
Genes (9): PDLIM4, TSACC, CRABP1, EPRS1, SIM1, DNAJC14, SRSF10, SEC24A, DDX10

Column: pcbi.1005633.s010.xlsx-Table_S8-Unnamed_300
Caption: stage IIIB LUAD in TCGA (Table 1), with 10 sDNBs identified by our method (**S8 Table**)  The genes of sDNB of every sample in stage IIIB for LUAD.(XLSX)  Click here for additional data file
Genes (8): KHDC4, TNFRSF10A, SMCO1, MT1E, RASL10B, TEX55, SIDT1, INHBE

Column: pcbi.1005633.s010.xlsx-Table_S8-Unnamed_301
Caption: stage IIIB LUAD in TCGA (Table 1), with 10 sDNBs identified by our method (**S8 Table**)  The genes of sDNB of every sample in stage IIIB for LUAD.(XLSX)  Click here for additional data file
Genes (10): YTHDF1, NFS1, NONO, PRR11, ABCA12, ZIC2, B3GNT4, GAL3ST1, NEFM, TTK

Column: pcbi.1005633.s010.xlsx-Table_S8-Unnamed_302
Caption: stage IIIB LUAD in TCGA (Table 1), with 10 sDNBs identified by our method (**S8 Table**)  The genes of sDNB of every sample in stage IIIB for LUAD.(XLSX)  Click here for additional data file
Genes (10): TAS2R20, NDC1, SRPX, SPINK13, SGO1, REG1A, SPRY3, NPW, PFKP, ADAMTS6

Column: pcbi.1005633.s010.xlsx-Table_S8-Unnamed_303
Caption: stage IIIB LUAD in TCGA (Table 1), with 10 sDNBs identified by our method (**S8 Table**)  The genes of sDNB of every sample in stage IIIB for LUAD.(XLSX)  Click here for additional data file
Genes (10): PTK6, ZNF76, ZIC2, RNF186, FUT9, BARX1, TMEM147, CCSER1, HELLS, S100B

Column: pcbi.1005633.s010.xlsx-Table_S8-Unnamed_305
Caption: stage IIIB LUAD in TCGA (Table 1), with 10 sDNBs identified by our method (**S8 Table**)  The genes of sDNB of every sample in stage IIIB for LUAD.(XLSX)  Click here for additional data file
Genes (10): TTPAL, HOXA10, EFNA3, TROAP, P2RY6, GPLD1, TTK, DAGLB, OCIAD2, SAA1

Column: pcbi.1005633.s010.xlsx-Table_S8-Unnamed_306
Caption: stage IIIB LUAD in TCGA (Table 1), with 10 sDNBs identified by our method (**S8 Table**)  The genes of sDNB of every sample in stage IIIB for LUAD.(XLSX)  Click here for additional data file
Genes (10): COPA, HSF4, ENTPD8, GRTP1, ZNF681, C10orf90, IL37, DIAPH3, SGK2, FAM3C

Column: pcbi.1005633.s010.xlsx-Table_S8-Unnamed_307
Caption: stage IIIB LUAD in TCGA (Table 1), with 10 sDNBs identified by our method (**S8 Table**)  The genes of sDNB of every sample in stage IIIB for LUAD.(XLSX)  Click here for additional data file
Genes (10): ALG8, YWHAG, TBX15, ATP1A1, LINGO1, ENO1, PYGL, ABCB6, PPEF1, BPIFA2

Column: pcbi.1005633.s010.xlsx-Table_S8-Unnamed_308
Caption: stage IIIB LUAD in TCGA (Table 1), with 10 sDNBs identified by our method (**S8 Table**)  The genes of sDNB of every sample in stage IIIB for LUAD.(XLSX)  Click here for additional data file
Genes (10): DLX1, BTBD16, B3GNT3, NONO, SNTA1, IGFBPL1, PGAP3, FGFRL1, ZNF560, ANXA10

Column: pcbi.1005633.s010.xlsx-Table_S8-Unnamed_309
Caption: stage IIIB LUAD in TCGA (Table 1), with 10 sDNBs identified by our method (**S8 Table**)  The genes of sDNB of every sample in stage IIIB for LUAD.(XLSX)  Click here for additional data file
Genes (8): RBM28, SCN9A, PTK6, CT83, ATP1B1, MTMR7, FBXO5, SACS

Column: pcbi.1005633.s010.xlsx-Table_S8-Unnamed_310
Caption: stage IIIB LUAD in TCGA (Table 1), with 10 sDNBs identified by our method (**S8 Table**)  The genes of sDNB of every sample in stage IIIB for LUAD.(XLSX)  Click here for additional data file
Genes (7): GABRG3, PYGL, CCDC86, RFPL3, TMSB10, APBA1, MESP2

Column: pcbi.1005633.s010.xlsx-Table_S8-Unnamed_311
Caption: stage IIIB LUAD in TCGA (Table 1), with 10 sDNBs identified by our method (**S8 Table**)  The genes of sDNB of every sample in stage IIIB for LUAD.(XLSX)  Click here for additional data file
Genes (8): NUP133, GADD45A, BAZ1A, LHX8, TEKTIP1, HORMAD1, REP15, EPN3

Column: pcbi.1005633.s010.xlsx-Table_S8-Unnamed_312
Caption: stage IIIB LUAD in TCGA (Table 1), with 10 sDNBs identified by our method (**S8 Table**)  The genes of sDNB of every sample in stage IIIB for LUAD.(XLSX)  Click here for additional data file
Genes (10): BCL2L15, NPW, NQO1, FZD9, ITGA11, ASPM, RAB15, RACGAP1, SLC7A5, LEMD1

Column: pcbi.1005633.s010.xlsx-Table_S8-Unnamed_313
Caption: stage IIIB LUAD in TCGA (Table 1), with 10 sDNBs identified by our method (**S8 Table**)  The genes of sDNB of every sample in stage IIIB for LUAD.(XLSX)  Click here for additional data file
Genes (9): HSPA9, UTP15, EPO, CREB3L4, CNOT6, FGG, MTA1, PFDN6, DMRTA2

Column: pcbi.1005633.s010.xlsx-Table_S8-Unnamed_314
Caption: stage IIIB LUAD in TCGA (Table 1), with 10 sDNBs identified by our method (**S8 Table**)  The genes of sDNB of every sample in stage IIIB for LUAD.(XLSX)  Click here for additional data file
Genes (10): PASD1, PRSS16, CHL1, FGB, PLCB1, VCAN, LIX1L, NEIL3, HOXA10, PLOD3

Column: pcbi.1005633.s010.xlsx-Table_S8-Unnamed_315
Caption: stage IIIB LUAD in TCGA (Table 1), with 10 sDNBs identified by our method (**S8 Table**)  The genes of sDNB of every sample in stage IIIB for LUAD.(XLSX)  Click here for additional data file
Genes (9): ZBED1, WDR45B, TMEM132A, SINHCAF, KIF23, PAH, VPS72, TRMT5, MAD2L1

Column: pcbi.1005633.s010.xlsx-Table_S8-Unnamed_316
Caption: stage IIIB LUAD in TCGA (Table 1), with 10 sDNBs identified by our method (**S8 Table**)  The genes of sDNB of every sample in stage IIIB for LUAD.(XLSX)  Click here for additional data file
Genes (10): GAREM1, STYK1, OGT, C8G, SAA4, CDC45, FBLIM1, H2AC18, P3H4, KIF12

Column: pcbi.1005633.s010.xlsx-Table_S8-Unnamed_317
Caption: stage IIIB LUAD in TCGA (Table 1), with 10 sDNBs identified by our method (**S8 Table**)  The genes of sDNB of every sample in stage IIIB for LUAD.(XLSX)  Click here for additional data file
Genes (9): HGD, NDUFS5, UNC5CL, COCH, MND1, KPNB1, HTR1D, ZNF280C, GPX6

Column: pcbi.1005633.s010.xlsx-Table_S8-Unnamed_318
Caption: stage IIIB LUAD in TCGA (Table 1), with 10 sDNBs identified by our method (**S8 Table**)  The genes of sDNB of every sample in stage IIIB for LUAD.(XLSX)  Click here for additional data file
Genes (9): SUPV3L1, PRKRIP1, KSR1, IKBKB, STRADB, ADPRHL1, TEX55, PADI1, FGF5

Column: pcbi.1005633.s010.xlsx-Table_S8-Unnamed_319
Caption: stage IIIB LUAD in TCGA (Table 1), with 10 sDNBs identified by our method (**S8 Table**)  The genes of sDNB of every sample in stage IIIB for LUAD.(XLSX)  Click here for additional data file
Genes (9): DPY19L1, GFUS, NIPSNAP1, NFS1, FIGNL1, GOLGA8G, B4GALT1, KLC3, UCN2

Column: pcbi.1005633.s010.xlsx-Table_S8-Unnamed_320
Caption: stage IIIB LUAD in TCGA (Table 1), with 10 sDNBs identified by our method (**S8 Table**)  The genes of sDNB of every sample in stage IIIB for LUAD.(XLSX)  Click here for additional data file
Genes (9): PKM, IBSP, C2CD4A, RNF186, MTIF2, XPOT, BCO1, PLEKHN1, DGKI

Column: pcbi.1005633.s010.xlsx-Table_S8-Unnamed_321
Caption: stage IIIB LUAD in TCGA (Table 1), with 10 sDNBs identified by our method (**S8 Table**)  The genes of sDNB of every sample in stage IIIB for LUAD.(XLSX)  Click here for additional data file
Genes (10): BIK, DNAJC6, TOX3, RNF43, ERC2, C18orf54, MAFK, FOXG1, CNOT2, UGT1A6

Column: pcbi.1005633.s010.xlsx-Table_S8-Unnamed_322
Caption: stage IIIB LUAD in TCGA (Table 1), with 10 sDNBs identified by our method (**S8 Table**)  The genes of sDNB of every sample in stage IIIB for LUAD.(XLSX)  Click here for additional data file
Genes (9): COX7B2, PAX1, SLC30A3, SCX, ICA1, EXO1, SEC24D, XRCC2, CCDC185

Column: pcbi.1005633.s010.xlsx-Table_S8-Unnamed_323
Caption: stage IIIB LUAD in TCGA (Table 1), with 10 sDNBs identified by our method (**S8 Table**)  The genes of sDNB of every sample in stage IIIB for LUAD.(XLSX)  Click here for additional data file
Genes (8): IL31RA, TSKU, COPB2, DHX32, FGF12, GRIN2D, CCKAR, MBD1

Column: pcbi.1005633.s010.xlsx-Table_S8-Unnamed_324
Caption: stage IIIB LUAD in TCGA (Table 1), with 10 sDNBs identified by our method (**S8 Table**)  The genes of sDNB of every sample in stage IIIB for LUAD.(XLSX)  Click here for additional data file
Genes (8): SBSN, PDE4D, LAMC2, CHRNA5, OR7A5, TAS2R20, AVEN, CCDC150

Column: pcbi.1005633.s010.xlsx-Table_S8-Unnamed_325
Caption: stage IIIB LUAD in TCGA (Table 1), with 10 sDNBs identified by our method (**S8 Table**)  The genes of sDNB of every sample in stage IIIB for LUAD.(XLSX)  Click here for additional data file
Genes (10): EFNA4, WNT3, SUSD5, TIGD3, MT1H, NDUFV3, MRGBP, PDP1, HDGF, VGLL2

Column: pcbi.1005633.s010.xlsx-Table_S8-Unnamed_326
Caption: stage IIIB LUAD in TCGA (Table 1), with 10 sDNBs identified by our method (**S8 Table**)  The genes of sDNB of every sample in stage IIIB for LUAD.(XLSX)  Click here for additional data file
Genes (10): PABIR2, LHFPL5, PLPPR1, PDXDC1, FAM221B, SPDL1, SLCO1B1, PHF20L1, FASTKD4, SBNO1

Column: pcbi.1005633.s010.xlsx-Table_S8-Unnamed_327
Caption: stage IIIB LUAD in TCGA (Table 1), with 10 sDNBs identified by our method (**S8 Table**)  The genes of sDNB of every sample in stage IIIB for LUAD.(XLSX)  Click here for additional data file
Genes (7): UBALD2, AHCYL2, ERBIN, BCAN, PHLDA2, CDC50A, RHBDL3

Column: pcbi.1005633.s010.xlsx-Table_S8-Unnamed_328
Caption: stage IIIB LUAD in TCGA (Table 1), with 10 sDNBs identified by our method (**S8 Table**)  The genes of sDNB of every sample in stage IIIB for LUAD.(XLSX)  Click here for additional data file
Genes (8): MAGEA6, SOX11, PBK, COL9A2, B4GALNT1, COL3A1, ARHGEF39, INTS8

Column: pcbi.1005633.s010.xlsx-Table_S8-Unnamed_329
Caption: stage IIIB LUAD in TCGA (Table 1), with 10 sDNBs identified by our method (**S8 Table**)  The genes of sDNB of every sample in stage IIIB for LUAD.(XLSX)  Click here for additional data file
Genes (9): STRA6, ATAD3A, CHPF, RPF2, DONSON, CALCA, WNT3, SPAG4, CDA

Column: pcbi.1005633.s010.xlsx-Table_S8-Unnamed_330
Caption: stage IIIB LUAD in TCGA (Table 1), with 10 sDNBs identified by our method (**S8 Table**)  The genes of sDNB of every sample in stage IIIB for LUAD.(XLSX)  Click here for additional data file
Genes (10): DVL1, SLC25A15, STXBP1, UCK2, GCNT3, GRB14, SDAD1, ZNF789, PPP2R5E, IQGAP3

Column: pcbi.1005633.s010.xlsx-Table_S8-Unnamed_331
Caption: stage IIIB LUAD in TCGA (Table 1), with 10 sDNBs identified by our method (**S8 Table**)  The genes of sDNB of every sample in stage IIIB for LUAD.(XLSX)  Click here for additional data file
Genes (10): ODAPH, NLGN4X, RBM42, GPT2, PSCA, EPCAM, TFB2M, STARD6, MTTP, E2F1

Column: pcbi.1005633.s010.xlsx-Table_S8-Unnamed_332
Caption: stage IIIB LUAD in TCGA (Table 1), with 10 sDNBs identified by our method (**S8 Table**)  The genes of sDNB of every sample in stage IIIB for LUAD.(XLSX)  Click here for additional data file
Genes (7): ENOX2, B4GALT2, LHPP, FXYD4, WDHD1, HNRNPAB, CBLC

Column: pcbi.1005633.s010.xlsx-Table_S8-Unnamed_333
Caption: stage IIIB LUAD in TCGA (Table 1), with 10 sDNBs identified by our method (**S8 Table**)  The genes of sDNB of every sample in stage IIIB for LUAD.(XLSX)  Click here for additional data file
Genes (9): KBTBD12, H2BC5, CCDC77, COL23A1, EIF5B, NXPH4, TRPM8, FGFBP1, NCAPD2

Column: pcbi.1005633.s010.xlsx-Table_S8-Unnamed_334
Caption: stage IIIB LUAD in TCGA (Table 1), with 10 sDNBs identified by our method (**S8 Table**)  The genes of sDNB of every sample in stage IIIB for LUAD.(XLSX)  Click here for additional data file
Genes (10): ICA1, ENTPD4, NAA10, GREM1, ERGIC2, NPW, MTR, PARD3, SLCO1B3, CSE1L

Column: pcbi.1005633.s010.xlsx-Table_S8-Unnamed_335
Caption: stage IIIB LUAD in TCGA (Table 1), with 10 sDNBs identified by our method (**S8 Table**)  The genes of sDNB of every sample in stage IIIB for LUAD.(XLSX)  Click here for additional data file
Genes (10): PLOD2, BSPRY, MAP2K6, MICB, B3GNT6, MMP17, ARF3, ASPM, ERCC6L, ADGRG3

Column: pcbi.1005633.s010.xlsx-Table_S8-Unnamed_336
Caption: stage IIIB LUAD in TCGA (Table 1), with 10 sDNBs identified by our method (**S8 Table**)  The genes of sDNB of every sample in stage IIIB for LUAD.(XLSX)  Click here for additional data file
Genes (10): ODR4, RGS7, YIPF3, MRPS18A, GOPC, IL12RB2, TSR1, CHL1, OTX1, C1QL2

Column: pcbi.1005633.s010.xlsx-Table_S8-Unnamed_337
Caption: stage IIIB LUAD in TCGA (Table 1), with 10 sDNBs identified by our method (**S8 Table**)  The genes of sDNB of every sample in stage IIIB for LUAD.(XLSX)  Click here for additional data file
Genes (10): STRA6, FREM2, TP53I3, G2E3, TMED6, TRIML2, CPLX4, MIOX, AJM1, MTMR1

Column: pcbi.1005633.s010.xlsx-Table_S8-Unnamed_338
Caption: stage IIIB LUAD in TCGA (Table 1), with 10 sDNBs identified by our method (**S8 Table**)  The genes of sDNB of every sample in stage IIIB for LUAD.(XLSX)  Click here for additional data file
Genes (8): SCRN1, HARS1, CGB5, CHTF18, CAMK2N2, CDC7, SYT7, APCDD1L

Column: pcbi.1005633.s010.xlsx-Table_S8-Unnamed_339
Caption: stage IIIB LUAD in TCGA (Table 1), with 10 sDNBs identified by our method (**S8 Table**)  The genes of sDNB of every sample in stage IIIB for LUAD.(XLSX)  Click here for additional data file
Genes (8): TMEM182, C2CD4A, SUN3, DLL3, PLA2G4A, ADAM15, TSACC, GCNT3

Column: pcbi.1005633.s010.xlsx-Table_S8-Unnamed_340
Caption: stage IIIB LUAD in TCGA (Table 1), with 10 sDNBs identified by our method (**S8 Table**)  The genes of sDNB of every sample in stage IIIB for LUAD.(XLSX)  Click here for additional data file
Genes (9): DOK4, EPCAM, H2BC21, ZNF98, CD70, CAVIN4, RPS6KB1, MAB21L3, GCM1

Column: pcbi.1005633.s010.xlsx-Table_S8-Unnamed_341
Caption: stage IIIB LUAD in TCGA (Table 1), with 10 sDNBs identified by our method (**S8 Table**)  The genes of sDNB of every sample in stage IIIB for LUAD.(XLSX)  Click here for additional data file
Genes (10): KIF12, ASPNAT, MYBBP1A, FAAH2, EPHB2, INHA, BMP1, LGR5, RHCE, LYPD3

Column: pcbi.1005633.s010.xlsx-Table_S8-Unnamed_342
Caption: stage IIIB LUAD in TCGA (Table 1), with 10 sDNBs identified by our method (**S8 Table**)  The genes of sDNB of every sample in stage IIIB for LUAD.(XLSX)  Click here for additional data file
Genes (9): CDK8, PTK6, TMEM270, MZT2A, TROAP, CCT3, SUPV3L1, KCNK17, IL17C

Column: pcbi.1005633.s010.xlsx-Table_S8-Unnamed_343
Caption: stage IIIB LUAD in TCGA (Table 1), with 10 sDNBs identified by our method (**S8 Table**)  The genes of sDNB of every sample in stage IIIB for LUAD.(XLSX)  Click here for additional data file
Genes (10): WNT3, LIMS3, SGPP2, MMP11, IER5L, CPD, ETV6, LGR4, AMN, CDC25A

Column: pcbi.1005633.s010.xlsx-Table_S8-Unnamed_344
Caption: stage IIIB LUAD in TCGA (Table 1), with 10 sDNBs identified by our method (**S8 Table**)  The genes of sDNB of every sample in stage IIIB for LUAD.(XLSX)  Click here for additional data file
Genes (8): SRPK3, TSR1, STEAP1, LYPD1, FGL1, GABRA3, ASNS, ERLIN1

Column: pcbi.1005633.s010.xlsx-Table_S8-Unnamed_345
Caption: stage IIIB LUAD in TCGA (Table 1), with 10 sDNBs identified by our method (**S8 Table**)  The genes of sDNB of every sample in stage IIIB for LUAD.(XLSX)  Click here for additional data file
Genes (8): IL11, ZNF195, KCNQ2, PRKCG, NME4, GNL2, TCF12, BRIP1

Column: pcbi.1005633.s010.xlsx-Table_S8-Unnamed_346
Caption: stage IIIB LUAD in TCGA (Table 1), with 10 sDNBs identified by our method (**S8 Table**)  The genes of sDNB of every sample in stage IIIB for LUAD.(XLSX)  Click here for additional data file
Genes (10): CDYL, SLC14A2, CSTF2, HES2, PCBD1, ASZ1, GRK1, FLVCR1, RHOD, HROB

Column: pcbi.1005633.s010.xlsx-Table_S8-Unnamed_347
Caption: stage IIIB LUAD in TCGA (Table 1), with 10 sDNBs identified by our method (**S8 Table**)  The genes of sDNB of every sample in stage IIIB for LUAD.(XLSX)  Click here for additional data file
Genes (9): BCL11A, NPBWR1, KCNV1, GOT2, MRGBP, RRP15, FOXH1, LY6D, KREMEN2

Column: pcbi.1005633.s010.xlsx-Table_S8-Unnamed_348
Caption: stage IIIB LUAD in TCGA (Table 1), with 10 sDNBs identified by our method (**S8 Table**)  The genes of sDNB of every sample in stage IIIB for LUAD.(XLSX)  Click here for additional data file
Genes (9): MMP17, CAND1, FLAD1, PKP3, MTAP, NFXL1, NR1I3, OBSL1, KCNQ5

Column: pcbi.1005633.s010.xlsx-Table_S8-Unnamed_349
Caption: stage IIIB LUAD in TCGA (Table 1), with 10 sDNBs identified by our method (**S8 Table**)  The genes of sDNB of every sample in stage IIIB for LUAD.(XLSX)  Click here for additional data file
Genes (9): TRMT2B, FBXL16, ANK1, IL36G, GDPD2, NEK2, ADAP1, H1-2, ERBB3

Column: pcbi.1005633.s010.xlsx-Table_S8-Unnamed_350
Caption: stage IIIB LUAD in TCGA (Table 1), with 10 sDNBs identified by our method (**S8 Table**)  The genes of sDNB of every sample in stage IIIB for LUAD.(XLSX)  Click here for additional data file
Genes (9): CCNP, MAGEA4, NUP107, TNFSF4, ANO10, IL36R, USP5, SS18, C1orf74

Column: pcbi.1005633.s010.xlsx-Table_S8-Unnamed_351
Caption: stage IIIB LUAD in TCGA (Table 1), with 10 sDNBs identified by our method (**S8 Table**)  The genes of sDNB of every sample in stage IIIB for LUAD.(XLSX)  Click here for additional data file
Genes (10): MAGEA1, GLS, PFDN2, GLTPD2, PLCH1, IFITM5, SLC12A2, AATF, TARS1, CAGE1

Column: pcbi.1005633.s010.xlsx-Table_S8-Unnamed_352
Caption: stage IIIB LUAD in TCGA (Table 1), with 10 sDNBs identified by our method (**S8 Table**)  The genes of sDNB of every sample in stage IIIB for LUAD.(XLSX)  Click here for additional data file
Genes (10): ZAR1L, CTBP2, CCR10, UBXN2B, LGALS1, ARHGAP11A, DAB1, ST8SIA2, SMOC1, CDX2

Column: pcbi.1005633.s010.xlsx-Table_S8-Unnamed_353
Caption: stage IIIB LUAD in TCGA (Table 1), with 10 sDNBs identified by our method (**S8 Table**)  The genes of sDNB of every sample in stage IIIB for LUAD.(XLSX)  Click here for additional data file
Genes (10): VGF, KCND2, NMU, MCCC2, HORMAD1, CELSR3, PLXNB3, COPS6, PRCC, BPIFA2

Column: pcbi.1005633.s010.xlsx-Table_S8-Unnamed_354
Caption: stage IIIB LUAD in TCGA (Table 1), with 10 sDNBs identified by our method (**S8 Table**)  The genes of sDNB of every sample in stage IIIB for LUAD.(XLSX)  Click here for additional data file
Genes (10): CPLX4, HMMR, TMT1B, UCHL1, KDELR2, TCN1, SGK2, MYBPH, PITPNC1, H2AC6

Column: pcbi.1005633.s010.xlsx-Table_S8-Unnamed_355
Caption: stage IIIB LUAD in TCGA (Table 1), with 10 sDNBs identified by our method (**S8 Table**)  The genes of sDNB of every sample in stage IIIB for LUAD.(XLSX)  Click here for additional data file
Genes (10): BRSK1, CASTOR1, HEATR9, KCNQ4, GJB2, DQX1, NCAPD2, GPR15LG, GEMIN5, SMURF1

Column: pcbi.1005633.s010.xlsx-Table_S8-Unnamed_356
Caption: stage IIIB LUAD in TCGA (Table 1), with 10 sDNBs identified by our method (**S8 Table**)  The genes of sDNB of every sample in stage IIIB for LUAD.(XLSX)  Click here for additional data file
Genes (8): POU3F1, PRAP1, POLE2, LCN8, ZWILCH, PPP1R14D, FOXM1, UGT2B11

Column: pcbi.1005633.s010.xlsx-Table_S8-Unnamed_357
Caption: stage IIIB LUAD in TCGA (Table 1), with 10 sDNBs identified by our method (**S8 Table**)  The genes of sDNB of every sample in stage IIIB for LUAD.(XLSX)  Click here for additional data file
Genes (8): PIGX, DKK4, TNS4, ASPM, PCSK9, FMR1, FUBP1, IL19

Column: pcbi.1005633.s010.xlsx-Table_S8-Unnamed_358
Caption: stage IIIB LUAD in TCGA (Table 1), with 10 sDNBs identified by our method (**S8 Table**)  The genes of sDNB of every sample in stage IIIB for LUAD.(XLSX)  Click here for additional data file
Genes (10): CCM2, SERPINB4, CHPT1, CRABP2, NOXO1, TMPO, GNL2, HSP90B1, GJB6, BASP1

Column: pcbi.1005633.s010.xlsx-Table_S8-Unnamed_359
Caption: stage IIIB LUAD in TCGA (Table 1), with 10 sDNBs identified by our method (**S8 Table**)  The genes of sDNB of every sample in stage IIIB for LUAD.(XLSX)  Click here for additional data file
Genes (10): SHD, KIF4A, SERPINA4, YIPF6, EFR3A, SNAP47, SERPINH1, LAD1, ANKRD10, LPGAT1

Column: pcbi.1005633.s010.xlsx-Table_S8-Unnamed_360
Caption: stage IIIB LUAD in TCGA (Table 1), with 10 sDNBs identified by our method (**S8 Table**)  The genes of sDNB of every sample in stage IIIB for LUAD.(XLSX)  Click here for additional data file
Genes (10): SPRR2D, TMTC4, APOBEC1, CSE1L, PLEKHN1, CTPS2, FAM177B, REG1A, C1QTNF6, ABCA10

Column: pcbi.1005633.s010.xlsx-Table_S8-Unnamed_361
Caption: stage IIIB LUAD in TCGA (Table 1), with 10 sDNBs identified by our method (**S8 Table**)  The genes of sDNB of every sample in stage IIIB for LUAD.(XLSX)  Click here for additional data file
Genes (9): EPHX3, STC1, ATF5, GARIN5A, PMAIP1, SYTL5, RACGAP1, TTK, IFI6

Column: pcbi.1005633.s010.xlsx-Table_S8-Unnamed_362
Caption: stage IIIB LUAD in TCGA (Table 1), with 10 sDNBs identified by our method (**S8 Table**)  The genes of sDNB of every sample in stage IIIB for LUAD.(XLSX)  Click here for additional data file
Genes (9): GCLC, SOHLH2, MTAP, NPTX2, DHRS11, AFG2B, RRM2, ALG8, ICA1

Column: pcbi.1005633.s010.xlsx-Table_S8-Unnamed_363
Caption: stage IIIB LUAD in TCGA (Table 1), with 10 sDNBs identified by our method (**S8 Table**)  The genes of sDNB of every sample in stage IIIB for LUAD.(XLSX)  Click here for additional data file
Genes (9): GFRA3, OTX1, SAP30BP, ELOVL6, COL25A1, PRSS16, IMMT, KRT6A, SCN3A

Column: pcbi.1005633.s010.xlsx-Table_S8-Unnamed_364
Caption: stage IIIB LUAD in TCGA (Table 1), with 10 sDNBs identified by our method (**S8 Table**)  The genes of sDNB of every sample in stage IIIB for LUAD.(XLSX)  Click here for additional data file
Genes (7): CPSF4, TMEM63C, RCCD1, TTC13, GART, MRPS5, BRINP2

Column: pcbi.1005633.s010.xlsx-Table_S8-Unnamed_365
Caption: stage IIIB LUAD in TCGA (Table 1), with 10 sDNBs identified by our method (**S8 Table**)  The genes of sDNB of every sample in stage IIIB for LUAD.(XLSX)  Click here for additional data file
Genes (10): SGCZ, MSH5, COL10A1, NUP155, XPR1, ENTPD6, RRM2, ODAPH, LPGAT1, RHOF

Column: pcbi.1005633.s010.xlsx-Table_S8-Unnamed_366
Caption: stage IIIB LUAD in TCGA (Table 1), with 10 sDNBs identified by our method (**S8 Table**)  The genes of sDNB of every sample in stage IIIB for LUAD.(XLSX)  Click here for additional data file
Genes (10): VCX3A, EPRS1, CA12, DLL3, PI15, EMX1, SEC23A, TMPRSS4, TMEM254, TMEM87B

Column: pcbi.1005633.s010.xlsx-Table_S8-Unnamed_367
Caption: stage IIIB LUAD in TCGA (Table 1), with 10 sDNBs identified by our method (**S8 Table**)  The genes of sDNB of every sample in stage IIIB for LUAD.(XLSX)  Click here for additional data file
Genes (10): PPP2R2C, TMEM52, WRNIP1, CTHRC1, LGALS12, KRT7, DNAJC11, H1-3, ENC1, DNMT3B

Column: pcbi.1005633.s010.xlsx-Table_S8-Unnamed_368
Caption: stage IIIB LUAD in TCGA (Table 1), with 10 sDNBs identified by our method (**S8 Table**)  The genes of sDNB of every sample in stage IIIB for LUAD.(XLSX)  Click here for additional data file
Genes (9): ASB4, KISS1R, CCDC169, MT1E, FAM117B, SLC14A2, IGF2BP3, NGEF, VDAC1

Column: pcbi.1005633.s010.xlsx-Table_S8-Unnamed_369
Caption: stage IIIB LUAD in TCGA (Table 1), with 10 sDNBs identified by our method (**S8 Table**)  The genes of sDNB of every sample in stage IIIB for LUAD.(XLSX)  Click here for additional data file
Genes (9): NDUFS2, MAST1, PIP4K2C, KIF14, LYPD3, RASGEF1A, KRTCAP2, CBX1, PSMC5

Column: pcbi.1005633.s010.xlsx-Table_S8-Unnamed_370
Caption: stage IIIB LUAD in TCGA (Table 1), with 10 sDNBs identified by our method (**S8 Table**)  The genes of sDNB of every sample in stage IIIB for LUAD.(XLSX)  Click here for additional data file
Genes (10): DESI1, ELOVL6, SPAG5, HAUS6, NPEPPS, CYP11A1, TFR2, FBXW7, ERBB3, LHFPL4

Column: pcbi.1005633.s010.xlsx-Table_S8-Unnamed_371
Caption: stage IIIB LUAD in TCGA (Table 1), with 10 sDNBs identified by our method (**S8 Table**)  The genes of sDNB of every sample in stage IIIB for LUAD.(XLSX)  Click here for additional data file
Genes (9): SLC25A39, GFUS, TGFBI, GALNT14, WDR4, PTPRZ1, CDC5L, LMO4, GINS1

Column: pcbi.1005633.s010.xlsx-Table_S8-Unnamed_372
Caption: stage IIIB LUAD in TCGA (Table 1), with 10 sDNBs identified by our method (**S8 Table**)  The genes of sDNB of every sample in stage IIIB for LUAD.(XLSX)  Click here for additional data file
Genes (10): ALPG, SLC26A4, DLL3, DLX4, GPR35, NPTX1, TBX15, EPN3, INHBE, SPINK4

Column: pcbi.1005633.s010.xlsx-Table_S8-Unnamed_373
Caption: stage IIIB LUAD in TCGA (Table 1), with 10 sDNBs identified by our method (**S8 Table**)  The genes of sDNB of every sample in stage IIIB for LUAD.(XLSX)  Click here for additional data file
Genes (10): SERPINA4, CIT, OTUB2, ABTB3, ARSH, U2AF1, SNW1, CEMIP, GJB5, FKBP11

Column: pcbi.1005633.s010.xlsx-Table_S8-Unnamed_374
Caption: stage IIIB LUAD in TCGA (Table 1), with 10 sDNBs identified by our method (**S8 Table**)  The genes of sDNB of every sample in stage IIIB for LUAD.(XLSX)  Click here for additional data file
Genes (10): NUDT5, TOM1L1, RUNX2, IQGAP3, SPINK1, SRPK1, POLR2D, EPHX4, WDR12, KISS1R

Column: pcbi.1005633.s010.xlsx-Table_S8-Unnamed_375
Caption: stage IIIB LUAD in TCGA (Table 1), with 10 sDNBs identified by our method (**S8 Table**)  The genes of sDNB of every sample in stage IIIB for LUAD.(XLSX)  Click here for additional data file
Genes (10): EPHB3, PRTFDC1, MMP1, S100P, GPHRA, LRRC26, EPHB4, ITCH, NFYA, ZYG11A

Column: pcbi.1005633.s010.xlsx-Table_S8-Unnamed_376
Caption: stage IIIB LUAD in TCGA (Table 1), with 10 sDNBs identified by our method (**S8 Table**)  The genes of sDNB of every sample in stage IIIB for LUAD.(XLSX)  Click here for additional data file
Genes (9): OR10AD1, GLDC, HSPB1, IL36R, FASTK, NRSN2, APBA2, DHTKD1, KRT6B

Column: pcbi.1005633.s010.xlsx-Table_S8-Unnamed_377
Caption: stage IIIB LUAD in TCGA (Table 1), with 10 sDNBs identified by our method (**S8 Table**)  The genes of sDNB of every sample in stage IIIB for LUAD.(XLSX)  Click here for additional data file
Genes (9): PNMA6A, DKK1, DGLUCY, SATB2, PTTG1, SLC12A2, KIF4A, GIP, PIGV
